Source: Rummagene, which extracts columns of genes from supplementary tables. Genes are given as human symbols even where the study used another organism, and not in the table's order.

Genes (19): ACVR1B, ALK, AXL, CDK8, CDK9, DDR1, DDR2, EGFR, ERBB2, ERBB4, FGFR1, FGFR3, FGFR4, FLT1, FLT4, KDR, MET, SGK1, SRC
Column: CAS-108-1476-s001.docx-0-Kinases
Caption: against a panel of other protein kinases at a concentration of 1000 nm (Table **S1**)  Table S1. Inhibitory activity of puquitinib against protein kinases. Fig. S1. Puquitinib induced cell apoptosis in MV4;11 cells  Click here for additional data file

Genes (14): AKT1, AKT2, AKT3, DAPK1, FCGR1A, MAP2K1, MAP2K2, MAPK1, MAPK3, PDK1, PI4KA, PRKCA, PRKCB, PRKCD
Column: CAS-108-1476-s001.docx-0-Kinases_1

Paper: PMC5497803
